Paper: PMC12351665
Source: Rummagene, which extracts columns of genes from supplementary tables. Genes are given as human symbols even where the study used another organism, and not in the table's order.

Column: AGE-56-0-s001.xlsx-Supplementary_Table1-Unnamed_6
Genes (5): ADGRG6, HEBP2, NHSL1, BCLAF1, PEX7
